Paper: PMC4324377
Gene lists read by software from the paper's tables and supplementary files (Rummagene). Names were converted to human gene symbols, whatever the organism studied; row order is not kept.

Column: v1.xml-Table_1-Gene
Genes (10): BMP7 BMPR1A BMP2 BMPR1B BMPR2 FST GAPDH GREM1 BMP4 CER1
